Gene lists read by software from the paper's tables and supplementary files (Rummagene). Names were converted to human gene symbols, whatever the organism studied; row order is not kept.

Genes (5): TNNT3 PYGM GAPDH CMYA5 ENO3
Column: fvets-08-794628.nxml--Unnamed_0
Caption: (PREMIER Biosoft, http://www.premierbiosoft.com/). The primer sequences, as well as annealing temperatures are described in **Table 1**  Primer sequences and annealing temperatures used for quantitative PCRGAPDHβ-actin18s RNATNNT3PYGMCMYA5ENO3

Paper: PMC8710720
